Paper: PMC9355674
Source: Rummagene, which extracts columns of genes from supplementary tables. Genes are given as human symbols even where the study used another organism, and not in the table's order.

Column: Table_1.docx-0-Gene
Caption: performed on a LightCycler® 480 System. Genes, primers, and annealing temperatures are specified in **Supplementary Table 1**  Primer sequences and annealing temperatures  Click here for additional data file
Genes (6): HIF1A GAPDH CDKN1A MT-CO3 ACE2 CDKN2A
